Paper: PMC12240184
Gene lists read by software from the paper's tables and supplementary files (Rummagene). Names were converted to human gene symbols, whatever the organism studied; row order is not kept.

Column: cbm-22-05-502.nxml-Table_1-Genes
Genes (16): SLC1A5 LAG3 GLS2 IDO1 VSIR PHGDH IL10 CD274 GLS MRC1 PSPH PSAT1 PDCD1LG2 GOT2 CCL22 GLUD1
